Paper: PMC5799185
Source: Rummagene, which extracts columns of genes from supplementary tables. Genes are given as human symbols even where the study used another organism, and not in the table's order.

Column: 41598_2018_Article_20744.nxml--Gene_symbol
Caption: is essential for histotrophy49, are down-regulated in the pregnant S. crassicaudata uterus (Tables 4, **6**)  Significantly down-regulated genes during pregnancy putatively involved in tissue remodelling, immune function, and transportTissue remodelling/cytoskeletal functionAATKADGRA2ADGRB2*AEBP1AFAP1L1ANGPTL1ANTXR1ANTXR2ARVCFASCL4BOCC14orf180*C14orf37CCDC114CDC42EP3*CDH11/CDH19CDH20CDHR3CEMIPCLMPCNKSR2CNTN2*COL15A1COL7A1*CORO6DDIASDSTDZIP1EFNA5EMILIN1EPB41L2EPHB4ERVMER34-1FAPFAT4FBLN7FLRT2FLRT3FREM2*FREM2GPC6IFT140IGDCC3IGFBP5ISM1ITGA4JAM2KANK1KANK4KIF12KIF26B*KIF7*KRT77*LAMA3LRRC49LTBP1MMP16MPP3MUC5AC*MYOCDNDNFNEGR1OLFM4PCDH18PCDH7PCDHA13/PCDHA3/PCDHA8/PCDHAC2PCDHB2PCDHB5/PCDHB8PCDHGA9/B6/B7PDE1CPDZRN3PHACTR3PKNOX2PLCD3PPP1R26PRKD3PTK7RHOJROBO1*RPS6KA2SDC3SGCBSGCESHF *SMOC2*SPEGSTX2TCTN3*TGFBR1TNFSF12TNFSF15TNMDTSPAN11TSPAN7VEGFDVITWTIPZEB2ZNF3Immune functionCD200*CD300ACD5CNTFR*CXCL12IFIT5*IGHA1*IGHV3-15IGHV3-21IGHV3-23IGHV3-23*IGHV3-74*IGHV4-28*IGKV1-8IGKV1D-43*IGKV2-24IGKV2D-29IGKV2D-30IGKV3-11IGKV3D-11*IGKV4-1IGLC1IGLC6IGLV1-51*IGLV4-3IGLV4-69IGLV7-46IL34JCHAIN*LCN2NFATC4NLRP12RIPK2VTCN1TransportABCA7ANO4ATP2B4CACNA1DCACNA2D1KCNC1KCNH2SCN2ASLC1A3SLC22A1SLC27A3SLC41A3SLC4A5SLC9A9SLCO2A1*TRPC3OtherCBX2*EDN3*EDNRAHOXA10HOXA11IGF2LGR6PDE5APTGER3*PTGFR*SOX4
Genes (49): STC1, LRRC31, ADPGK, TECR, SLC35C1, GRIN1, CARNS1, GUCY2C, ALG12, HSD3B7, GGT1, IL22RA1, SC5D, SLC16A6, ZNF750, SLC35D2, FOXN4, LETM2, SDR42E2, TMEM213, SLC27A2, FZD5, BCO1, BPI, EHF, DIP2B, SLC60A1, PLA2G10, ITPRID1, FGFR1, MICAL2, APOL6, LY9, PLA2G3, CYP27A1, RDH16, CCDC28A, IDO1, LRRC26, SEC62, SLC2A12, HDC, AKR1D1, ATP13A3, SH2D1B, SLCO4A1, S100P, MOCS2, TRAT1

Column: 41598_2018_Article_20744.nxml--Gene_Symbol
Genes (42): LEPR, NYNRIN, PTGER3, MEX3A, CNTFR, COL7A1, TGIF2, DACT1, NINL, ROBO1, KIF26B, CENPF, ZNF497, PGBD1, FREM2, KIF7, NCKAP5, IFIT5, AKR1B1, SMOC2, LRRN3, CNTN2, GREB1, TCTN3, ADGRB2, JCHAIN, SHF, C14orf180, GPR153, ZC2HC1A, CDC42EP3, MUC5AC, SLCO2A1, KRT77, EDN3, CD200, CASR, PTGFR, CBX2, SALL4, CRISPLD1, NRG1
